Gene lists read by software from the paper's tables and supplementary files (Rummagene). Names were converted to human gene symbols, whatever the organism studied; row order is not kept.

Genes (11): BBS9, C5, PLAC8, C7, C12orf57, SUPT20H, C4A, C6, C3, C9, C2
Column: fphar-16-1519054.nxml-TABLE_1-ID

Genes (6): F7, F2, F8, F3, ATP5PF, F5
Column: fphar-16-1519054.nxml-TABLE_2-ID

Paper: PMC12055767
